Gene lists read by software from the paper's tables and supplementary files (Rummagene). Names were converted to human gene symbols, whatever the organism studied; row order is not kept.

Genes (7): PPM1D ACTB LMTK3 MAP3K1 TP53 TGFB1 MAP2K4
Column: ijms-26-11831.nxml-Table_4-mRNA

Paper: PMC12732379
